Paper: PMC10589336
Gene lists read by software from the paper's tables and supplementary files (Rummagene). Names were converted to human gene symbols, whatever the organism studied; row order is not kept.

Column: 41598_2023_Article_40521.nxml--Genes
Caption: Ex Taq™ II (Takara Bio, Kusatsu, Japan) and primers for amplifying human ALP, VCAN, LEF**1**  PCR primer sequencesALPVCANLEF1WNT5ABMP4NOGVEGFAPDGFBGAPDH
Genes (8): BMP4, GAPDH, LEF1, NOG, PDGFB, VCAN, VEGFA, WNT5A
